Paper: PMC10794254
Source: Rummagene, which extracts columns of genes from supplementary tables. Genes are given as human symbols even where the study used another organism, and not in the table's order.

Column: 41467_2024_Article_44709.nxml-Table_1-Candidate_genes
Genes (11): ACSL4 BRWD3 CDKL5 CLDN2 DCAF12L1 DRP2 FAM9B HPRT1 SLC25A5 STK26 TSPAN6

Column: 41467_2024_44709_MOESM4_ESM.xlsx-SupplementaryData8-Unnamed_3
Genes (146): ABCD1 ACSL4 AMMECR1 ANOS1 AR ARL13A ARMCX1 ARMCX2 ARMCX3 ARMCX4 ARMCX5-GPRASP2 ARMCX6 ATP2B3 BCAP31 BEND2 BEX1 BEX2 BEX3 BEX4 BEX5 BGN BRWD3 BTK CCNQ CDK16 CDKL5 CENPI CITED1 CLDN2 CSTF2 DCAF12L1 DRP2 DUSP9 EDA2R ERCC6L FAM3A FAM9A FAM9B FRMD7 FRMPD3 GLA GPRASP1 GPRASP2 GPRASP3 HAUS7 HDAC8 HEPH HMGN5 HNRNPH2 HPRT1 HS6ST2 IDH3G IGSF1 ITM2A JADE3 KCNE5 L1CAM MBNL3 MECP2 MORC4 MORF4L2 MOSPD1 MSN NDUFA1 NDUFB11 NHSL2 NKRF NOX1 NUP62CL NXF2B NXF3 OPHN1 PABIR3 PCDH19 PDZD4 PGRMC1 PHF6 PIN4 PLAC1 PLP1 PLXNB3 PNCK PNMA6A PPEF1 RAB40A RAB9B RADX RAP2C RBM10 RBM41 RGN RIPPLY1 RNF128 RPL36A RPS4X RS1 RTL5 SCML2 SEPTIN6 SH3BGRL SLC25A43 SLC25A5 SLC6A8 SMIM10 SRPK3 SRPX2 SSR4 STK26 SYN1 SYTL4 TAF7L TBC1D8B TBX22 TCEAL1 TCEAL2 TCEAL3 TCEAL4 TCEAL5 TCEAL6 TCEAL7 TCEAL8 TCEAL9 TCP11X1 TENT5D TIMM8A TMEM164 TMEM187 TMEM31 TMEM35A TMSB15A TMSB15B TNMD TREX2 TRMT2B TSPAN6 UBA1 UBE2A UBL4A USP11 XKRX ZCCHC18 ZFP92 ZMAT1 ZNF157 ZNF41 ZNF81

Column: 41467_2024_44709_MOESM4_ESM.xlsx-SupplementaryData15-Unnamed_2
Genes (33): ABCD1 ACSL4 ARMCX2 ARMCX4 BCAP31 BEX2 BEX5 BTK CCNQ CDK16 CDKL5 DRP2 DUSP9 FRMD7 HAUS7 MORF4L2 NDUFB11 PABIR3 PLP1 RAP2C SLC25A43 SLC25A5 SRPK3 STK26 TCEAL2 TCEAL3 TCEAL4 TCEAL6 TCEAL7 TMEM31 TMSB15A USP11 ZMAT1
